Paper: PMC8720855
Gene lists read by software from the paper's tables and supplementary files (Rummagene). Names were converted to human gene symbols, whatever the organism studied; row order is not kept.

Column: fpubh-09-760647.nxml--Unnamed_3
Caption: an optimal level. The correlation analysis between items and total scores were shown in **Table 4**  Spearman correlations of items and corresponding dimensions or total scoreC1C2C3C4C5C6C7D1D2D3D4D5D6D7
Genes (10): ACKR2 C2 C3 C4A C5 C6 C7 DIO2 DIO3 MAB21L3
